Paper: PMC9251297
Gene lists read by software from the paper's tables and supplementary files (Rummagene). Names were converted to human gene symbols, whatever the organism studied; row order is not kept.

Column: Table_1.docx-0-Single_Nucleotide_Polymorphisms
Caption: of 15 alterations, including 12 single-nucleotide polymorphisms and 3 insertion/deletion variations, were detected ( **Supplementary Table S1**)  Click here for additional data file
Genes (14): XPO1, NF1, GATA4, INSR, PIK3R1, TNFSF11, ERRFI1, EMSY, CD274, PTEN, TP53, EPPK1, GNAQ, RB1
